Paper: PMC9143250
Gene lists read by software from the paper's tables and supplementary files (Rummagene). Names were converted to human gene symbols, whatever the organism studied; row order is not kept.

Column: pharmaceuticals-15-00568.nxml--Unnamed_0
Caption: independent variables: lipid content (X1), surfactant concentration (% w/v) (X2), and sonication time (X3). **Table 1**  Experimental runs conducted using BBD and values obtained for various parametersF. CodeF1F2F3F4F5F6F7F8F9F10F11F12F13F14F15F16F17
Genes (9): ATP5PF, F10, F11, F2, F3, F5, F7, F8, F9
